Source: Rummagene, which extracts columns of genes from supplementary tables. Genes are given as human symbols even where the study used another organism, and not in the table's order.

Genes (5): CCL5, CD40LG, CXCL1, CXCL8, LTA
Column: JIAS-15-17393.nxml--Unnamed_0
Caption: Comparison of differentially expressed cytokine transcripts between six and twelve months of individual treatment armsABC-basedCCL5CD40LGCXCL1IL8LTAPI-based

Paper: PMC3499794
